Gene lists read by software from the paper's tables and supplementary files (Rummagene). Names were converted to human gene symbols, whatever the organism studied; row order is not kept.

Genes (45): IL17A, CCL2, STAT5A, KIR2DL1, IL10, HLA-DPB1, STAT3, CCR8, STAT5B, CCR4, CD2, CCR7, MS4A4A, BCL6, TGFB1, CCR3, CCR6, STAT1, IFNG, KIR2DL3, CD3D, HLA-DPA1, CD3E, VSIG4, TNF, CD8A, CD68, STAT6, KIR3DL1, TBX21, STAT4, FOXP3, CD79A, CD163, HLA-DRA, KIR3DL2, KIR2DS4, KIR3DL3, IRF5, IL21, KIR2DL4, CD8B, CD19, CD86, HLA-DQB1
Column: fgene-11-588499.nxml--Markers
Caption: the immunomarkers of TIICs and that these correlations remained unchanged after tumor purity correction (**Table 3**)  Correlation analysis via TIMER between SPOCK2 and related genes and markers of immune cells in LUADCD11b (ITGAM)CD66b (CEACAM8)CCR7HLA-DPB1HLA-DQB1HLA-DRAHLA-DPA1BDCA-1 (CD1C)BDCA-4 (NRP1)CD11c (ITGAX)CD3DCD3ECD2CD8ACD8BCD19CD79ACD86CD115(CSF1R)CCL2CD68IL10INOS(NOS2)IRF5COX2(PTGS2)CD163VSIG4MS4A4AKIR2DL1KIR2DL3KIR2DL4KIR3DL1KIR3DL2KIR3DL3KIR2DS4TBX21STAT1STAT4TNF-α (TNF)IFN-γ (IFNG)CXCR3?CCR3CCR4CCR8CD30 (TNFRSF8)STAT6STAT5ABCL6IFNGTNFIL21STAT3CCR6IL17AFOXP3STAT5BCD25 (IL2RA)TGFB1

Paper: PMC7683796
